Paper: PMC9869574
Source: Rummagene, which extracts columns of genes from supplementary tables. Genes are given as human symbols even where the study used another organism, and not in the table's order.

Column: 12575_2023_Article_190.nxml--RT-PCR_primer_set
Caption: Total RNA was extracted from differentiated cementoblast cells in days 7, **1**  Cementoblast cells primer sequences utilized in the RT-PCRCEMP1SPON1COL1OCNOPNGAPDH
Genes (5): SPON1, BGLAP, GAPDH, SPP1, CEMP1
